Source: Rummagene, which extracts columns of genes from supplementary tables. Genes are given as human symbols even where the study used another organism, and not in the table's order.

Genes (8): ABCC1 ABCC6 CEP20 EVC EVC2 NDUFB6 PIK3C2G PLCZ1
Column: v1.xml-Table_6-Trait

Paper: PMC13663428
